Paper: PMC5217376
Gene lists read by software from the paper's tables and supplementary files (Rummagene). Names were converted to human gene symbols, whatever the organism studied; row order is not kept.

Column: proteomes-03-00117-s001.xlsx-Table_S3-Unnamed_3
Caption: information on abundances of detected components and their changes during RT are shown in **Supplementary Table S1**  Click here for additional data file
Genes (99): APOA4, APOE, HBA1, C1QC, FCN3, SERPINA1, CFB, C1QB, SERPINA7, RBP4, SERPIND1, KLKB1, APOH, CLU, APCS, APOL1, C4BPA, PON1, C1R, PRSS1, APOM, APOA1, HABP2, FBLN1, ITIH3, TF, PF4, F13B, TMEM198, GSN, HPX, CD5L, C9, HBB, SERPINF1, SERPINF2, A1BG, SERPINA3, FGA, SAA4, C2, CPN2, SERPING1, CFI, C4B, CP, FN1, BCHE, PDE4DIP, ITIH4, PGLYRP2, C8B, HPR, C4A, LUM, APOA2, GC, C8G, ALB, ORM1, PROS1, PLG, F2, HRG, AZGP1, C8A, ORM2, A2M, RCOR2, C5, APOB, AFM, PPBP, CFHR1, CLEC3B, APOD, APOC1, AHSG, SERPINA4, IGFALS, C6, C3, ITIH1, VTN, APOC2, SERPINA6, SERPINC1, ATRN, C1S, APOC3, LBP, AMBP, AGT, KNG1, C7, LRG1, TTR, ITIH2, HP
